Paper: PMC9181682
Gene lists read by software from the paper's tables and supplementary files (Rummagene). Names were converted to human gene symbols, whatever the organism studied; row order is not kept.

Column: ijms-23-06063.nxml--Protein
Caption: differentially expressed proteins in the SCx and thalamus are listed in Table 1 and **Table 2**  The top 10 differentially expressed proteins identified in the thalamus of the GAERS compared to the NEC ratsALDH2PDIA4NA (fragment)CAMKVHBBNIT2FDPSAK1GAABLVRA
Genes (9): GAA HBB FDPS NIT2 PDIA4 ALDH2 BLVRA CAMKV AK1
